Source: Rummagene, which extracts columns of genes from supplementary tables. Genes are given as human symbols even where the study used another organism, and not in the table's order.

Genes (11): C7, BBS9, C3, C9, C2, C12orf57, PLAC8, C6, C5, C4A, SUPT20H
Column: Data_Sheet_1.docx-1-mg_dl
Caption: cal% in the same period. The diets contained equal amounts of micronutrients and vitamins (**Supplementary Material**)  Click here for additional data file

Paper: PMC7518089
